Gene lists read by software from the paper's tables and supplementary files (Rummagene). Names were converted to human gene symbols, whatever the organism studied; row order is not kept.

Genes (11): FYB1, IL6, LAMB3, COL4A5, LPAR1, DPP4, IL18R1, INHBA, COL4A6, PDGFA, RASGRP1
Column: ijmsv18p2521.nxml--Gene_ID
Caption: levels of the 11 hub genes were associated with a paclitaxel response. In the GSE**2**  Validate the genomic predictor of response to neoadjuvant chemotherapy from comparison of 5 paclitaxel- sensitive TNBC patients and 26 paclitaxel-insensitive TNBC patients in GSE25065 datasetCOL4A6COL4A5IL6PDGFALPAR1FYBIL18R1INHBADPP4RASGRP1LAMB3

Paper: PMC8176163
